Gene lists read by software from the paper's tables and supplementary files (Rummagene). Names were converted to human gene symbols, whatever the organism studied; row order is not kept.

Genes (91): DAB2, CD2AP, CTSO, TINAGL1, REG4, LILRA5, FKBP4, APEX1, MEP1B, ITGB7, TYRO3, SUMF2, PILRB, METRNL, GRAP2, APLP1, USP8, CRKL, QDPR, CLSTN2, LRIG1, TFF2, TYMP, NOMO1, CDH2, SDC4, ANXA11, NPTXR, SSC4D, SNAP23, ENTPD5, SIGLEC7, RNASE3, BAG6, RTN4R, ENO2, CD79B, IGFBPL1, CDHR5, ANXA4, GLRX, MCFD2, HDGF, CANT1, ROR1, PAG1, S100P, ALDH1A1, SOST, KLK10, SERPINB6, ADGRE2, NECTIN2, NADK, FBP1, CLUL1, DPP7, ADGRG2, TXNDC5, ANGPTL1, CLEC5A, CLMP, CD1C, CTSH, CHRDL2, DIABLO, VCAN, LRP11, DDC, PPP1R2, TSHB, NQO2, FAM3C, SEMA3F, ACP6, FCRL1, ANGPTL7, COMT, CD164, AHCY, SERPINB8, CCDC80, ARG1, ANGPT2, ENPP7, CA13, GHRL, NPDC1, KYAT1, GAL, THOP1
Column: 12884_2023_5440_MOESM1_ESM.docx-0-Table_S1_The_92_Olink_metabolism_biomarkers_showing_P_values_and_adjusted_P_value_FDR_between_GDM-M_and_GDM-N
Caption: names and analytical details of the 92 Olink metabolism biomarkers are presented in Table S**1**  Additional file 1: Table S1. The 92 Olink metabolism biomarkers showing P values and adjusted P value (FDR) between GDM-M and GDM-N

Paper: PMC9926775
